Paper: PMC8501634
Gene lists read by software from the paper's tables and supplementary files (Rummagene). Names were converted to human gene symbols, whatever the organism studied; row order is not kept.

Column: 13020_2021_507_MOESM1_ESM.docx-1-Gene_Symbol
Caption: After collection, 828 hypertension related genes were obtained from T-HOD database (Additional file **1**)  Additional file 1: Table S1. The contents of 14 compounds obtained from literatures. Table S2. The 828 significant genes associated with hypertension. Table S3. Docking results of 10 active ingredients and NOS3. Table S4. Docking results of 10 active ingredients and SRC. Table S5. Docking results of 10 active ingredients and PI3K. Table S6. Docking results of 10 active ingredients and AKT
Genes (276): ABCB1 ACE ACE2 ACSM3 ACTG2 ACVRL1 ADCY10 ADD1 ADD2 ADIPOQ ADM ADORA2A ADRA1B ADRA1D ADRA2A ADRA2B ADRB1 ADRB2 ADRB3 AGT AGTR1 AGTR2 AHSP AKT1 ALB ALDH2 ANG ANGPT1 ANGPT2 APLN APOA1 APOB APOE AR ATP1A1 ATP2B1 ATP5MC1 ATP6V0A1 AVP B2M BDKRB2 BMP1 BMP4 BMP6 BMPR2 C2 C3 C4A CALCA CALM1 CAPN10 CASP3 CAST CAT CAV1 CCL2 CCL5 CD34 CD36 CD4 CDKN2A CHGA CLCNKB CMA1 COG2 CORIN CRH CRP CST3 CTF1 CX3CL1 CYBA CYBB CYP11B1 CYP11B2 CYP17A1 CYP19A1 CYP2D6 CYP2J2 CYP3A4 CYP3A5 CYP4A11 CYP4F2 DBH DDAH2 DRD1 DRD2 ECE1 EDN1 EDN2 EDN3 EDNRA EDNRB EGFR ELN EMILIN1 EPHX2 EPO ESR1 ESR2 F2 F5 FANCB FBN1 FGF5 FOS GAL GATA4 GC GCA GCG GCGR GCLC GH1 GHRL GJA1 GJA5 GNAS GNB3 GORASP1 GPX1 GRK2 GRK4 GRK5 GSTM1 GSTT1 HBA1 HBB HIF1A HLA-DOA HLA-DRB1 HMGCR HMOX1 HP HRAS HSD11B1 HSD11B2 HSP90AA1 HSPA1A HSPA4 HTR1A HTR2A IAPP ICAM1 IGF1 IL10 IL1B IL6 INPPL1 INS INSR IRS1 ITGA2 ITGAM JUN KCNA5 KCNJ11 KCNQ1 KDR KITLG KLKB1 LDLR LEP LEPR LPA LPL MAPK1 MAPK14 MAT2B MC3R MMP1 MMP2 MMP9 MTHFR MTPN MYH9 MYOCD NCF1 NEDD4L NFATC3 NFKB1 NGF NOS1 NOS2 NOS3 NOX1 NOX4 NPHS1 NPPA NPPB NPR1 NPR3 NPY NR3C1 NR3C2 OXT PDE5A PDGFB PENK PKD1 PLA2G7 PLAT PLCD1 PNMT POMC PON1 PPARA PPARG PPARGC1A PPBP PPP3CA PRKCA PRL PROC PTGIS PTGS1 PTGS2 PTH RAC1 REN RETN RGS2 RGS5 RHOA RHOD RNLS ROCK1 S100A1 SCNN1A SCNN1B SCNN1G SELP SERPINA1 SERPINA4 SERPINE1 SGK1 SLC12A1 SLC12A3 SLC22A2 SLC26A4 SLC2A4 SLC2A5 SLC6A2 SLC6A4 SLC8A1 SLC9A1 SLC9A3 SMAD3 SOD1 SOD2 SOD3 SPP1 SRY SST STAT3 STK39 TGFB1 TH THBD TIMP1 TIMP2 TNF TNFRSF1B TRH TRPV1 TXK UCP2 UMOD UTS2 VCAM1 VEGFA VEGFB VIP VWF WNK1 WNK4

Column: 13020_2021_507_MOESM1_ESM.docx-1-Gene_Symbol_1
Genes (274): ABCA1 ABCG5 ADD3 ADGRV1 ADH5 ADRA1A ADRA2C AHR AHSG ALOX5 ALOX5AP AMY1A ANPEP APEX1 APLNR APOBEC3F APOC3 APOL1 AQP1 AQP2 AQP4 ARHGEF1 ARL6IP5 ATP1B1 ATP2A2 ATP6AP2 ATP6V1B1 ATXN3 AVPR1A BCL2 BCL2L1 BCR BDKRB1 BMP2 BNIP1 C5AR1 CA2 CACNA1C CAV2 CCN1 CCND1 CD19 CD2 CD63 CD8A CDKN2B CFH CHEK2 CKS1B CLU COL4A3 COMT CPB2 CPE CRY1 CTLA4 CXCL8 CXCR1 CXCR2 CXCR4 CYP1A1 CYP1B1 CYP27B1 CYP2C9 CYP3A7 CYP7A1 DDAH1 DDIT3 DEFA1 DRD4 DSP E2F2 EGLN1 EGR1 ELANE EPAS1 EPOR ERAP2 F11R F3 FAAH FABP6 FAS FASLG FGF2 FKBP1A FLT3LG FURIN G6PC1 GABRA6 GAPDH GATA5 GATA6 GCH1 GDNF GGT1 GHR GHRH GLI1 GLO1 GNA12 GNAI1 GNG2 GPA33 GRK3 GRK6 GSTM3 GTPBP4 GUCA2B HCRT HDAC2 HDLBP HGF HLA-DPB1 HLA-DQA1 HLA-DQA2 HLA-DQB1 HMOX2 HNF1A HNRNPAB HSD3B1 HSF1 HSPB2 HSPD1 ID1 IFNA1 IFNG IGF1R IL11 IL13RA2 IL15 IL17A IL18 IL2RA IL36B IL4 IL6ST IL7 ITGAL ITGB1BP2 JAK1 JAK2 KCNJ1 KCNK2 KCNMB1 KCNMB4 KCNN4 KLK1 KNG1 KYNU LGALS2 LGALS3 LINGO1 LIPC LMNA LMX1B LPCAT3 LPIN1 MAOB MAP2K1 MAPK3 MAPKAPK2 MARK2 MC4R MCAT MEF2A MFN2 MKKS MMP14 MMP3 MT-CO1 MTR MYC NBN NEDD4 NEUROD1 NFATC2 NHERF1 NHERF2 NPPC NPY1R NPY2R NT5E OLR1 P2RY2 PAH PAK1 PCNA PDC PDPK1 PECAM1 PFN1 PGD PHB2 PLG PON2 POU5F1 PPIG PPY PRAM1 PRCP PRDX3 PRKAA2 PRKG1 PROK1 PROM1 PROS1 PRSS8 PSMB9 PTGIR RACK1 RAF1 RAMP1 RAMP2 RAMP3 RENBP RET RETNLB RGS20 RHO RLN1 ROCK2 RTN4 RYR2 S100A4 S100A6 S100A8 S1PR1 SCG2 SELL SERPINA3 SF1 SHC1 SIRT1 SLC12A6 SLC26A6 SLC2A1 SLC2A2 SLC2A9 SLC5A1 SMTN SOAT2 SP2 SPAG5 SRC STAT1 SUCLG2 SULT1A1 TACR1 TBK1 TBXA2R TBXAS1 TF TGFB3 TGFBR1 TGFBR2 TGM2 THBS1 TLR4 TNC TNFRSF4 TRHR TXN TXNL4B UCN USP1 USP2 VDR VHL WNK2 XYLT1 XYLT2 YEATS4 ZNF652

Column: 13020_2021_507_MOESM1_ESM.docx-1-Gene_Symbol_2
Genes (275): A1BG ABCA3 ABCG8 ABO ACADSB ACAT1 ACHE ACP1 ACSM1 ACTN2 ADAMTS13 ADM2 ADORA1 ALOX12 ALOX15 ALPP ANKRD1 ANXA1 ARAP1 ARHGEF12 ARRDC3 ATF1 ATP1A2 AVPR2 AXL BBS4 BLK BRIP1 BTN2A1 CABIN1 CACNA1D CACNA1H CACNB2 CALCR CAMK2G CARTPT CASP8 CASP9 CCL23 CCN2 CCN4 CCNA2 CCR5 CCR7 CD200 CD59 CDH13 CDH15 CDH5 CDK5R1 CDKN1A CEBPZ CETP CLCN3 CLOCK CMYA5 COL1A2 COL4A1 CP CREBBP CRHR2 CSK CSMD1 CTSB CXCL10 CXCL12 CXCL5 CYP11A1 CYP1A2 CYP21A2 CYP2C19 CYP2C8 CYSLTR2 DCN DCP2 DMD DNAJB11 DNASE1 DNTT DPP4 DRD3 EGF EGLN3 ELP1 EMC8 ENG ENPP1 EP300 EPHX1 ERI1 FABP2 FABP3 FGFBP1 FMO3 FN1 FSHR FUT1 FYRD1 G6PD GABBR1 GDF15 GJA4 GJB1 GJC1 GLUL GNA14 GPR25 GRK1 GRP GSK3B GSTM5 GYS1 HAO2 HFE HLA-A HLA-B HOXA5 HPCAL1 HPGD HRH2 HSPA8 HSPB7 HTR2B IER3 IGF2 IGFBP1 IGFBP2 IKBKB IL13 IL13RA1 IL1A IL1R1 IL1RN IL2 ILF3 ILK ISYNA1 ITGA4 KCNB1 KCNE1 KCNJ10 KCNN3 KISS1 KLK11 LDOC1 LNPEP MAP1LC3B MAPK9 MAPT MAS1 MAT1A MEOX2 MGAM MMP7 MMP8 MPV17 MRC1 MSR1 MT-ATP8 MTMR9 MUC5AC MYOC NCAM1 NDFIP2 NDUFC2 NF1 NFKBIB NOTCH4 NPHS2 NPY5R NR1H4 NR1I2 NR4A2 NTRK1 PAG1 PAPPA PAPSS1 PARP1 PCSK6 PDE3A PDE4D PDGFD PDGFRB PDIK1L PDYN PEPD PHEX PIK3R1 PIM1 PLA2G1B PLAU PLAUR PLCD3 PLD2 PLEKHA7 PPP1R12A PPP1R14A PPP3R1 PRDX5 PREP PRKAA1 PRKCG PRKN PRRX1 PSMA6 PTEN PTHLH PTPN1 PTPRO QPCT RABGAP1L RARRES2 RCAN1 RFC2 RFFL ROS1 RPS6KA3 S1PR2 SCN2A SCN7A SDK1 SELE SERPINA6 SERPINB2 SERPINE2 SGPL1 SLC12A2 SLC14A2 SLC16A1 SLC17A5 SLC22A3 SLC22A6 SLC24A4 SLC34A2 SLC4A1 SLC4A2 SLC4A4 SLC4A8 SLC6A9 SMAD1 SMAD2 SMAD7 SMURF1 SORBS1 SP1 SPANXC STIM1 SUCNR1 TAC1 TAP1 TBXT TFRC TG TGFA THBS4 THRA TLX2 TNFRSF10A TNFRSF11B TNNI3 TPH1 TPH2 TRPC5 TRPC6 TRPM4 TRPM6 TXN2 UCP1 UCP3 VAV2 VIM VNN1 WT1 XDH YY1

Column: 13020_2021_Article_507.nxml--Gene
Caption: After collection, 8**2**  The information of 12 key targets between compounds and hypertension targetsVEGFANPYEGFEGFRTHNGFSRCPTGS2CCL2MAPK1
Genes (10): CCL2 EGF EGFR MAPK1 NGF NPY PTGS2 SRC TH VEGFA
